Paper: PMC6440158
Source: Rummagene, which extracts columns of genes from supplementary tables. Genes are given as human symbols even where the study used another organism, and not in the table's order.

Column: 12943_2019_1010_MOESM1_ESM.xls-Detailed_information-GeneSymbol
Caption: the expression profiles of circRNAs in paired CC tissues and adjacent non-tumor tissues from **1**  Table S1. Detailed information of the differentially expressed circRNAs. (XLS 66 kb)
Genes (101): BACE2, ZEB1, INTS1, SLC45A4, LDLRAD3, CORO1C, DNAJC5, LIN52, GRB10, POLE2, BUB1B, RSRC1, KIF18B, TPST2, NPHP4, WAC, FAM13B, RNF13, ZNF292, RERE, SAMD11, SETD3, UTP4, GNB1, LIG1, PDE3B, PHC3, ZNF148, ZFR, EIF2B3, ASXL1, TMEM181, SNX13, EPS15, NUP54, PTGES3, PRKG1, MGA, PDIA3, AAGAB, SKA3, CDYL, PALD1, LRCH1, CPNE1, PAFAH1B2, BUD23, SCARB1, XPO1, SETD2, PICALM, PTP4A2, NAB1, PCNX2, ECE1, SCAF8, SNX25, EYA3, ANXA7, PTPN12, PLCB1, ARID1B, BANP, MTHFD1L, NFATC3, SEPTIN10, FAT1, UBE2I, AFF3, KLHL2, KDM1A, ARHGEF12, USP36, CEMIP, MAP3K5, TNFRSF19, SLBP, HOMER1, TNS4, GBF1, DAZAP1, SS18L1, PRB4, TMCC1, PRELID2, ZKSCAN1, CTNNA2, MEMO1, CCDC134, FANCD2, MARCHF1, ARHGAP12, FADS2, PPP1R12A, FAM185A, PRKAR1B, CCDC126, POM121C, IL4R, STX6, FOXK2
